Gene lists read by software from the paper's tables and supplementary files (Rummagene). Names were converted to human gene symbols, whatever the organism studied; row order is not kept.

Genes (301): KIF21A, WDR13, WDR75, SNRNP40, WDR83OS, WDR77, MIOS, SCAP, WDR62, NOL10, BCAS3, DYNC2I1, DYNC2I2, ACTR3, WDR26, WDFY4, BRWD3, RACK1, PREB, WDR20, WDR12, PPP1R7, PPP2R2A, CCT6A, CDC40, WDR45, WDR3, WDR72, WDR53, POC1A, WDFY2, ATG4A, DHX16, SEC22C, TRIM37, EDC4, PPP2R2D, TEP1, FBXW5, WDR24, APAF1, CDKN1B, DMXL2, WDCP, WDHD1, CORO1C, HCK, LRWD1, WDR93, TBL3, ERCC8, TULP4, DCAF1, SEH1L, DNAI1, WDR47, WDR45B, BTRC, LLGL2, WDR64, GFRA1, SHKBP1, WDR17, EML6, WDR88, MLST8, EML5, EML2, NWD1, CDC5L, WDPCP, DMXL1, EIPR1, NUP214, DCAF4, RBCK1, PPP2R2B, WDR36, RBBP5, CORO2A, CFAP43, CELA3B, WIPI2, TLE1, WDFY1, TBL1XR1, RNF7, FBXW2, WDR4, CORO6, WDR35, WDR54, THOC3, DCAF10, NBEA, RFWD3, MLLT6, IFT122, UTP18, PIK3R4, NLE1, FBXW10, WDR74, CORO1B, ATG16L2, PWP1, WDR89, CFAP52, CORO1A, GTF3C2, THOC6, DTL, DCAF15, SMU1, IFT80, DDB1, FZR1, WDR44, LLGL1, WDR81, DCAF7, EML1, CSTF1, GEMIN5, DCAF8, TLE6, DYNC1I1, WDR86, WDR49, CFAP57, USP47, WDR55, CFAP44, PAK1IP1, IFT172, WDR76, BUB3, MCMDC2, GRWD1, NUP43, EED, NSMAF, WRAP73, NBEAL2, SEC13, WDR6, TRPC4AP, WDR5, BOP1, WDFY3, WDR7, WDR43, PRPF4, PAFAH1B1, WRAP53, WDR25, FBXW9, WDTC1, WDR19, TAF5, KIF21B, DNAI4, WDR46, HIRA, DCAF11, STRN3, WNT2, MAP2K6, DNAI3, CIAO1, PHIP, NUP37, FBXW7, TRAF7, DDB2, MED16, WDR83, DCAF6, CRBN, DCAF5, GNB2, UBE2M, PEX7, FBXW4, TBL1X, WBP2NL, TLE4, TBC1D31, WDR41, SEC31A, GNB1, WSB1, DMWD, GNB3, ELP2, PLAA, RACGAP1, FBXW11, DCAF12L1, AP4M1, DCAF17, WDR82, CA9, RRP9, SKP2, WDR73, WDR70, STRN, LRBA, UTP4, VPS8, UTP15, WDR59, CHAF1B, HERC1, WDR11, DCAF12, SEC31B, POC1B, ARPC1A, PPWD1, NBEAL1, ATG16L1, WDR48, DET1, PLRG1, COQ4, DYNLT2B, TLE3, KATNB1, WDR5B, GNB5, FBXO7, AHI1, LYST, GLMN, NT5C3A, WIPI1, WDR27, STRAP, WDR90, DCAF12L2, CFAP251, AMBRA1, EML3, AAMP, EML4, CDC20, KIF3B, ZNF106, NEDD1, DENND3, MAPKBP1, COP1, WDR91, FBXW8, DCAF13, WDSUB1, PPP2R2C, AAAS, RAB34, COPB2, KCTD3, STXBP5L, RAE1, SKIC8, WDR33, RBBP7, CORO2B, EIF3I, GNB4, WDR38, CDC20B, STRN4, PRPF19, WDR18, COPA, STXBP5, ARPC1B, NWD2, DNAI2, BRWD1, RPTOR, DPH7, TAF5L, WDR31, LIFR, DNAAF10, TLE2, WDR37, IFT140, RBBP4, ESRP2, NAALADL1, WSB2, WDR1, DDA1, GNB1L, SPAG16, TBL2, MYB
Column: 12864_2020_7016_MOESM2_ESM.xlsx-WD40_genes_Mouse-Unnamed_0
Caption: genes from the mouse and human genomes, we searched for WD40, DWD, CDW, DCAF, DDB**1**  Additional file 2: Table S1. List of WD40-repeat encoding genes from mouse genome

Genes (319): GNB1, WDR48, PLAA, DCAF4L2, LIFR, RAB34, WDR20, WDR25, DCAF7, RBBP7, WDR27, ERCC8, WDR49, TRPC4AP, GNB4, WDR26, CORO6, EIF3I, COPB2, DCAF15, WDR1, DCAF17, TLE4, WDR72, DMXL1, UTP18, HERC1, DYNC1I2, MAPKBP1, DYNC1I1, PPP2R2A, NUP43, FBXW8, DCAF8L2, TRMT61B, NLE1, WDSUB1, SCAP, VPS8, APAF1, FBXW7, CRBN, HIRA, WSB2, SPAG16, BOP1, STXBP5L, CDKN1B, KATNB1, WDR93, NUP37, WDR4, PLRG1, STRN3, WDFY1, ARPC1B, WDR64, WSB1, DNAI1, FZR1, DCAF5, WDR18, TBL1X, TBL3, CIAO1, RACK1, PIK3R4, WDR97, SNRNP40, LLGL1, UBE2M, PPP2R2D, DCAF6, EML3, DDA1, FBXW5, WDR11, WIPI2, CORO1C, WDR17, STRN4, WDR76, LRWD1, DNAI3, CORO1A, RFWD3, RPTOR, COPA, DET1, ATG16L2, CDC40, WDR5, MED16, SEC13, DYNLT2B, MLST8, DHX16, TEP1, RNF7, WIPI1, PPWD1, WDCP, EIPR1, PRPF19, IFT172, STRAP, DCAF16, RAE1, TLE2, AHI1, THOC6, CHAF1B, SEC31B, FBXW10B, THOC3, SEH1L, ELP2, GNB5, CDC5L, AMBRA1, SKP2, ZNF682, WDR45B, ATG4A, DTL, RRP9, ZNF106, FBXW4, WDR35, PPP2R2C, HCK, NUP214, DNAAF10, MYB, NEDD1, NWD1, WDR36, EML5, COQ4, IFT80, MIOS, WDR53, TLE7, TRIM37, WDR54, WDR13, SHKBP1, PRPF4, CFAP251, WDR6, WDFY2, WDR90, IFT140, DCAF8L1, DPH7, TBL1XR1, WDR41, WRAP73, COA1, CDC20, USP47, PAAF1, PAFAH1B1, WDFY3, TAF5, PPP1R7, WDR70, DMWD, CFAP57, SMU1, UTP15, DCAF13, TRAF7, GRWD1, MAP2K6, WDHD1, WDR86, DCAF12, RACGAP1, EML4, DAW1, EML6, EML1, DENND3, WDR3, NWD2, PEX7, FBXO7, DDB2, POC1A, DCAF12L2, ATG16L1, PHIP, WDR7, NBEAL1, DCAF8, KIF21B, NSMAF, WDR91, WDR88, TULP4, WDR62, WDR47, TBL2, WDR83OS, FBXW9, DYNC2I1, GTF3C2, KCTD3, CFAP52, BTRC, KIF3B, DCAF1, WDR73, TLE6, NBEAL2, WDR31, SEC22C, PPP2R2B, RBCK1, WDR55, WDR74, LRBA, EED, POC1B, WDR77, WDR75, NOL10, CELA3B, WDR82, EML2, DNAI2, PAK1IP1, WNT2, SKIC8, WDR5B, WDR37, MLLT6, DYNC2I2, BUB3, EDC4, CA9, WBP2NL, STXBP5, TBC1D31, TAF5L, LLGL2, DCAF12L1, WDR83, NT5C3A, DNAI4, NBEA, DDB1, WDR33, WDR46, WDR43, WDR24, WDR44, NAALADL1, CORO1B, DCAF4L1, ACTR3, CFAP43, WDFY4, WDR87, TLE3, PREB, GNB1L, WDR38, CSTF1, WDR59, ARPC1A, COP1, WDPCP, CCT6A, WDR12, WDTC1, FBXW10, GLMN, KIF21A, DMXL2, WDR81, WDR45, GNB3, BRWD1, MCMDC2, WDR19, AAAS, WRAP53, WDR89, AP4M1, RBBP5, BRWD3, DCAF4, CORO2A, FBXW2, BCAS3, ESRP2, GNB2, CORO2B, GEMIN5, CDC20B, DCAF11, NLRP11, RBBP4, GFRA1, FBXW12, TLE1, LYST, DCAF10, PWP1, CFAP44, STRN, TBL1Y, FBXW11, IFT122, SEC31A, UTP4, AAMP
Column: 12864_2020_7016_MOESM2_ESM.xlsx-WD40_genes_Human-Unnamed_0; 12864_2020_7016_MOESM2_ESM.xlsx-Human_and_Mouse_GeneList-Symbol
Caption: genes from the mouse and human genomes, we searched for WD40, DWD, CDW, DCAF, DDB**1**  Additional file 2: Table S1. List of WD40-repeat encoding genes from mouse genome

Genes (39): NLE1, DCAF12L2, DCAF8L2, TRPC4AP, DCAF17, GRWD1, WDR76, WDR59, WDR12, WDR5, SKIC8, FBXW5, WSB2, WDR82, FBXW8, DCAF4L1, DCAF8L1, WDR53, DCAF12L1, KATNB1, WSB1, SMU1, DET1, RBBP4, WDR26, WDR5B, TLE2, DCAF4L2, DDB2, TLE1, NUP43, TLE3, RBBP5, DDA1, RBBP7, DCAF15, PWP1, DCAF16, CRBN
Column: 12864_2020_Article_7016.nxml--Human_DCAF_gene_symbol
Caption: genes from the mouse and human genomes, we searched for WD40, DWD, CDW, DCAF, DDB**1**  The DCAF family genes and their chromosomal location in the human and mouse genomesATG16L1/WDR30COP1/RFWD2CRBNERCC8/CSADCAF1/VPRBPDCAF10/WDR32DCAF11/WDR23DCAF12/WDR40ADCAF12L1DCAF12L2DCAF13/WDSOF1DCAF14/PHIPDCAF15DCAF17DCAF19/BRWD1DCAF2/CDT2/DTLDCAF3/AMBRA1DCAF4/WD21ADCAF5/WDR22DCAF6/IQWD1DCAF7/WDR68DCAF8/WDR42ADCAF9/WDTC1DDA1DDB2DET1EED/ESC1FBXW5FBXW8GRWD1Gβ2/GNB2IFRG15/TOR1AIP2KATNB1mβTrCP/BTRCNLE1NUP43PAFAH1B1/LIS1PWP1RBBP4RBBP5RBBP7SMU1TLE1TLE2TLE3TRPC4APWDR12WDR26WDR39/CIAO1WDR5WDR51B/POC1BWDR53WDR57/SNRNP40WDR59WDR5BWDR61WDR76WDR82WSB1WSB2DCAF16DCAF4L1DCAF4L2DCAF8L1DCAF8L2

Genes (64): TLE3, KATNB1, ERCC8, TRPC4AP, WDR5, SNRNP40, BRWD1, DCAF15, CRBN, DCAF1, PWP1, DCAF16, DCAF12L2, RBBP5, DCAF12L1, FBXW8, ATG16L1, DCAF8L2, GNB2, DET1, DCAF4L2, WDR12, WSB2, WDR76, NLE1, EED, FBXW5, TLE1, DDB2, BTRC, PHIP, WDTC1, DCAF11, DTL, SKIC8, DCAF4L1, DCAF4, RBBP4, TLE2, AMBRA1, DCAF12, CIAO1, WDR53, RBBP7, WSB1, DCAF10, POC1B, SMU1, DCAF8L1, PAFAH1B1, TOR1AIP2, DCAF8, NUP43, GRWD1, DCAF17, WDR5B, COP1, DCAF13, DCAF7, WDR82, DCAF6, WDR26, WDR59, DCAF5
Column: 12864_2020_7016_MOESM3_ESM.xlsx-Sheet1-Unnamed_1
Caption: genes from the mouse and human genomes, we searched for WD40, DWD, CDW, DCAF, DDB1/**2**  Additional file 3: Table S2. List of DCAF subfamily genes in different species

Paper: PMC7457511
